Paper: PMC9436066
Source: Rummagene, which extracts columns of genes from supplementary tables. Genes are given as human symbols even where the study used another organism, and not in the table's order.

Column: pone.0273925.s001.xlsx-S2_Table-Unnamed_1; pone.0273925.s001.xlsx-S3_Table-Unnamed_1
Caption: a local peptide assay library. This library contained 3208 identified proteins (S1 Table in **S1 File**)  (XLSX)  Click here for additional data file
Genes (1209): CSN2, SMC3, UFD1, BAG6, LUM, MRPL58, SYNE2, AGFG1, ANXA2, MT1X, EPM2A, MICOS13, TOM1, PLCL1, WDR44, GFM1, TPD52, STAC3, HEBP2, CAND1, TPM2, NAA10, HNRNPF, GRSF1, ACAA1, MYBPH, HTRA2, LTBP1, CNN3, PSMD7, ANK3, PARP1, MIF, HNRNPM, LDHA, DHRS7, CPT1B, MT-CYB, CTBP1, LASP1, MLIP, PECAM1, NOP58, GSTZ1, SCRN3, HADHA, DDX1, THBS4, GPD1L, ESYT2, CDC42, RBM38, CRADD, AGO2, STT3B, PRELP, NNMT, TXNL1, TPM1, PSMD5, OLA1, PARVA, APOBEC3H, CAB39, RTF1, GSTM2, UCHL1, ABI3BP, POSTN, ILK, PPID, ADIRF, APEX1, LMNA, SYK, GSX1, ITIH2, ANK2, CLIC1, FAHD1, SYNPO, SPEG, GCN1, RAB6C, VWF, H1-10, SRRT, CUL5, EIF3A, PPM1A, LIMS1, BOLA2, CMC1, OSTF1, MAIP1, CSRP1, RHOC, PPP6R3, LMAN1, SPTBN1, PTH2, CUL3, PARK7, EEA1, PPIC, KHSRP, APMAP, CLIC4, LCMT1, STIM1, DCTN2, CHMP5, KIAA1217, PDP1, PDK1, UBE2N, MYH9, LXN, CNN1, FMOD, OPTN, SNF8, GMPR, IMPA1, ERAP1, LAMA2, HDAC2, NME2, IGK, CSE1L, C1QBP, IDH3A, RAB15, MYOZ3, TMOD1, MSRB2, AMBP, TBCA, AMPD1, CNOT1, GSTO1, MTPAP, TIMM10, PRKDC, PCNT, NDRG1, FLNC, EHD1, AIMP2, DCAF8, SARNP, SERPINF1, LMNB2, MRI1, AIFM1, TYRP1, SPRY4, EIF3C, MFN2, TXLNB, TOMM22, FLNB, MYH11, SAR1B, PABPC4, LEMD2, APOE, ATF1, PDIA3, HNRNPU, UBE2H, ANXA3, DGKZ, GRB2, SUMO4, FXR1, ACTN1, NT5C, TIMM23, PELO, PARVB, UQCRC2, PHPT1, AAMDC, OXSR1, ATP5PD, PPIL3, MMAB, SRPRB, SMTN, MCU, UCHL3, GNAI1, ACOT1, CASP7, EHD3, SUN1, LAMP1, CARM1, SENP8, FLNA, XPO4, PYURF, IPO4, CLIC5, TNNT1, TRA2B, TWF2, TMED1, NUMA1, PA2G4, ITIH4, VWA1, PAFAH1B1, NRAP, LMOD3, WDR26, CLINT1, RTCA, LRRC2, DPP3, KNG1, ADHFE1, BPNT1, PGM3, CDNF, ACADM, C6orf58, SERPINA1, SNX2, STAT3, SNX6, OBSCN, FXN, TRAP1, SCN2A, UQCRQ, CAPZB, RRBP1, TACC3, FLII, HDHD5, MYH3, DPP7, SP100, MYL3, OPLAH, VTA1, PURA, CKAP4, CD46, MECP2, PALLD, DDX3Y, PCCA, ATP5PO, DCTN3, HDGF, MFN1, ANXA7, NCEH1, TNNT3, MGST3, EIF3B, RAB7A, COPS4, PFDN4, CNDP2, ADD1, PGM1, TGM2, CIRBP, FKBP4, IGFN1, PCBP2, DHX9, SCRN2, COX7B, SMYD5, ARF5, SGCD, SPAG1, AKT2, PROB1, GCSH, DBNL, AP1B1, WDR77, KPNB1, ACSL1, PRDX2, PGM5, DDOST, ILF3, ADH1A, TLN1, PPIH, H2AJ, STRN3, TMED5, FHOD1, USP9X, PVR, FHL2, KIF5B, PLIN3, RTRAF, PRDX5, CNPY2, COASY, SPAG9, CALU, CD93, COPB2, VWA8, DHRS4, ISOC2, COQ7, MYL4, JAGN1, RYR1, AGO3, TACC2, MYH1, NRIP2, PDIA6, CALR, MYH8, FUBP1, ADK, SGCB, MGLL, CALM3, CBR1, EIF3I, COX7C, NUBPL, CCAR2, UBE3A, UGDH, RHOA, MT-ATP8, IDH3B, SKP1, MICU2, NUP62, GGCT, SRSF3, TSN, ERP44, SPTA1, NIT1, NAMPT, TIMM13, ZYX, PDIA4, DCTN5, ANXA5, MCTS1, RAP2C, TKT, DAG1, NR1D2, ASB1, PPIA, AEBP1, STT3A, RTN3, HIBCH, DLD, DNM1L, SNRPD3, ATP5PF, FLOT2, BLVRB, GRHPR, BDH1, HSDL2, GAA, MYCBP, SYPL2, NME1, MLF2, RGS11, FHL3, EIF3L, TBCEL, MFAP5, ISCU, CPT2, SNRPD2, RWDD1, PCBP1, DNPH1, KTN1, CMBL, NDRG2, H2AZ2, MCCC2, ABCF2, NUDC, RAB14, NUBP2, GHITM, COPG1, SLC37A4, CFB, RIDA, COQ5, COPG2, IGFBP6, PLTP, FKBP3, BDH2, RRAD, SVIL, RACK1, LMO7, GSTT1, DUSP29, DRG2, UBR1, HSPB8, ACSL3, EDF1, RO60, UACA, HGS, SNX5, FGGY, BCAP31, WDR1, ATP5MK, SF3B1, CALD1, RAB12, ANXA1, TNNI2, SETD7, SVIP, ACAT1, SERPINA3, ADD2, TIMM44, EHD4, LYRM7, APOD, UQCR10, LMNB1, NEXN, PTBP1, RAB18, MVP, MTCH2, GPX1, TRIM28, AP2M1, HDDC2, CSDE1, COMT, GNAS, OTUB1, TNNC1, DCN, MCEE, PCCB, EIF3M, ETFB, CORO6, LSM6, RRAS2, SNTB1, MYG1, COX17, IMPA2, HSPB3, PPIB, UBA3, HMGB2, PRDX6, TIMM21, ABCA5, ASPN, NIT2, MYOZ2, REEP5, FKBP2, APOA4, PYGM, ENSA, PREP, STX7, DDX6, COPS8, COMP, HINT1, PLCD4, NAGK, GDE1, UBE2K, PSMD9, SQOR, ERP29, DCUN1D1, BCAM, TCEA3, IDI1, PRG4, JPH1, CCT6A, SUOX, TPPP3, RHOB, SPG7, WIPI1, POTEI, ARCN1, HBB, SRP54, APOA1, RCN1, GPX4, ACTG1, HBG2, BAZ1B, ARPC4, GSTM3, PRDX4, MYOM1, NCK1, CNIH4, MT-CO2, CLU, GPHN, DTNA, PTGR2, LSM7, ADH1B, HBD, UFSP2, PPBP, SCN4A, CD81, OSBP, MAPT, ESYT1, PDS5B, STUB1, KIF1B, PPP1R3A, RAB1B, VAPA, COX6C, IVD, MYOM3, FABP4, CASQ2, VPS4A, SFXN4, LMAN2, NFS1, ECH1, PTGES2, CKAP5, CHMP7, STBD1, CBR3, PLIN4, VAMP5, PDCL3, SET, FYCO1, PPP2R1A, CTSG, S100A6, SMYD3, CPNE3, SAFB2, ARPC3, GLOD4, MTX2, PPP1CB, CD36, FBXO40, NOS1, SSPN, UBL4A, ORM1, RPN1, HCFC1, SNTA1, H1-0, PCM1, GSTK1, NFU1, HDHD2, AIMP1, TMED2, GNAQ, XIRP1, ACLY, COX5B, IGBP1, CYCS, PSMD3, GNA11, COPS6, LOXL4, MYO1C, AUP1, CLPB, RSU1, EMD, TNNC2, FITM1, MYL6, ARL6IP5, SDHB, ERVMER34-1, ABCD2, RPN2, UQCRH, TMLHE, PSMA8, APOC2, RAB1A, MCCC1, PGAM1, TAF15, GATM, ARF4, SND1, RAB5B, LDHD, HPRT1, PRRC1, ARF1, MYLK, IGF2R, TIMM50, OXSM, TTC33, ACTC1, TAF1, GSK3B, MAP4, F13A1, PHB2, HSPB6, HSD17B10, AKAP1, IDE, PRKRA, SNX12, STIP1, ROCK2, DNPEP, GLRX3, HMOX1, TFRC, MYH14, SDHA, ACY1, PRMT1, ARMC5, PPP1R12B, PIN1, SERPINF2, PLIN1, AOC3, CLPX, ATP6V1F, ABCC9, GLRX5, TNNI1, TRDN, MYORG, MCAT, TIAL1, PUDP, UBL5, TIMM9, MMAA, CFHR1, PSMG4, IPO5, PIN4, CILP, EIF3D, NMT1, CDV3, CUL2, IDH3G, PAK1, FLOT1, FCSK, BAG3, AP2B1, HNRNPD, CMYA5, PDCD5, ACTN4, PRR33, LMCD1, GALM, AGL, FN1, RAB9B, TNXB, VPS28, COQ9, SSBP1, ACACB, HAGH, TXNRD1, CHCHD4, COX5A, RAB2B, GALK1, SRSF7, SULT1A2, NAA15, OPA1, NFIA, RBP2, RAB2A, SMC1A, ETFA, TPM4, RAN, SSU72, HRG, PDXK, VBP1, HNRNPR, DIP2C, HADHB, HSPB2, TIPRL, TPP1, UBR3, SYPL1, CLIP1, HERC4, KERA, ELOB, NUP98, MATR3, ATXN10, DCTN1, MLEC, MPC2, AP4S1, SAE1, PPTC7, PNPO, C1QC, VDAC2, WBP2, NOL3, RAP1A, STRAP, SNX3, PNPT1, SGTA, EIF3E, FIS1, DMD, PADI2, PTMS, GSTP1, CCM2, TMX1, SLK, TBCB, SUMF2, FMC1, ADRM1, DAPK2, ACTN2, IRGQ, VDAC3, FDX1, ACOT2, CD38, GAMT, SMYD1, CDC37, ABCD3, AHSG, ADH5, NUCB1, CISD1, MSH2, LDB3, VPS25, ATP5MG, AP2A2, UQCRC1, RTN2, HSPB7, CASQ1, LAMA4, RDH14, THAP4, HBG1, UQCR11, DUS3L, PGAM2, HSPB1, MYOC, ANK1, PSME2, HSDL1, MYL1, NCKAP1, RBBP7, QDPR, XPO1, CUTC, LAMA5, PLPP7, PSME1, FAF1, BTRC, STX4, MTPN, LPP, RALB, CD59, ALDH2, MPRIP, NSF, FBLN1, ECM1, TNS3, DNM2, COPA, WDR11, NOP56, IGLL1, NUP93, UPF1, DCUN1D2, SURF4, ITIH1, PFDN6, MTOR, BIN1, CRYAB, EEF2, PDE4D, HACD1, PSIP1, RALA, DCXR, IPO7, CYB5B, ACYP2, ACOT9, APOB, PPIF, RAC1, CHID1, MIA2, UBE2O, SBDS, WNK1, GSK3A, PSMF1, ITSN1, ELAVL1, MT-ATP6, SAMM50, BZW2, FBXO7, HINT2, PFDN5, ISCA2, CSRP3, MYL9, BCAT2, ERO1A, PGK1, CIAO1, FN3K, COPS5, EPB42, XIRP2, TMED7, ECI1, ASPH, DPY30, ECI2, DENR, PRDX1, PSMD1, DDX3X, RPIA, COBL, GANAB, UFL1, ACSF2, DDB1, GPN3, LACTB, WDR91, DLG1, UBE4B, P4HB, IDI2, CUL1, NUTF2, GYS1, LAMC1, ARL8B, HNRNPK, MAVS, EIF1, GSTM1, CD99, CSN3, DCPH1, A1BG, C4BPA, CDC5L, KLC4, TKFC, COPE, RBMX, APOA2, ISOC1, GNMT, RDH13, SMAD3, BAX, EEF1D, SFXN3, MTX1, DMAC2L, CUL4A, VAPB, FEM1A, FBN1, HMGB1, ATE1, TPM3, PEBP1, MPI, RBM39, PRPS1, RCN2, SMPX, CUTA, IPO9, TLN2, ALDOA, KIF1A, COA6, CAV1, CAP1, UBA6, MTREX, TUFM, DCAF6, COA4, VAT1, ERMP1, THOP1, PLEC, CPSF2, PLIN5, SLMAP, MESD, MAPKAP1, COQ8A, GPX3, TRIP10, DCTN4, FSCN1, HMGCL, GALT, HK2, CAND2, TPD52L2, ARL2, ACTB, NUDT16L1, EIF3G, PLIN2, GSTM4, TFAM, FABP5, NPM1, SFPQ, PUF60, MYL6B, HUWE1, RTCB, GUF1, VPS50, TIMM8B, ATAD1, SKIC3, ABCE1, KYAT3, BLMH, PANK4, GFPT1, STAT1, ACADS, CYP21A2, FBLN5, CRKL, SAR1A, MYH10, RAB10, MECR, UBE2I, SGCG, GNAI2, PHKG1, SNTB2, PEPD, CCN6, CBR4, PEA15, PDK2, LRBA, HBS1L, ATXN2, MEMO1, MYLK2, MYH13, XRCC6, DDX17, HHATL, ALPK3, PON1, COQ6, GSTT2, FDPS, AHCY, ANXA6, XRCC5, NFIX, MSRB3, PSME3, EEF1G, EIF3J, TACO1, ANXA4, PERM1, DYSF, EMC1, PRDX3, MYOZ1, DRG1, CISD2, EHD2, G3BP1, SF3B5, PSMD6, IST1, PPP5C, EIF3F, JPH2, HSPA9, PANX1, THRB, NEK9, IAH1, TSFM, VPS35, UBXN6, RHOT1, CRYM, UBAC1, FBXO6, PPM1F, VDAC1, MRS2, GMPR2, MSI2, ABCF1, COA3, RNF14, RTN4, C10orf71, SGCA, APOC3, SCO1, HYOU1, LARP1, CRIP1, THTPA, ARPC5, LMOD1, MYOM2, LAMP2, BOLA3, DDAH1, NEDD8, PPIL1, NAA50, EPN1, SLC25A6, RAB21, PGS1, TNPO1, NID2, NIBAN1, COPS7A, AQP1, MGST2, XIAP, LAMB2, NONO, ELOC, PTGR1, RILP, ASPA, CRK, LAMB1, STOM, COPB1, SCP2, TMOD4, ACBD3, NXN, PYM1, PDPR, LMOD2, FKBP5, APEH, NLRX1, EFEMP1, BCO2, PYGB, DDX28, ARPC2, PCDH1, KLKB1, UBA1, EEF1B2, CENPU, NPLOC4, CASP3, NQO2, ECPAS, SNX9, PSMD4, VAMP3, ANXA11, SNX17, MYH4, UBR4, PHB1, CCS, RABL3, ATP5ME, TMED9, TBCC, HK1, SYNC, GPAA1, MYH7, CAP2, LDHB, APOO, RAP1B, MYPN, MRC2, ATG3, LETM1, APOH, PGAM5, COQ3, PMPCB, CSPG4, EIF3K, UBE2M, UQCRB, PAK2, ALDH5A1, USO1, PSMD2, MMRN2, NID1, CNBP, DECR1, PAF1, PGP, MYH2, ACTN3, ACAD8, GPD2, CRYL1, AMPD3, CD40LG, AHSP, BAG2, FHL1, TPT1, TPP2, ASAH1, TWF1, SCFD1, PLCL2
